Paper: PMC8567138 (part 3 of 3)
Source: Rummagene, which extracts columns of genes from supplementary tables. Genes are given as human symbols even where the study used another organism, and not in the table's order.

Column: Table_2.xlsx-TOP0_4-Unnamed_8; Table_2.xlsx-Sheet1-IGFBP5_AND_IGFBP7_NOT_IGFBP3
Genes (1360): AARD, ABCA1, ABCA6, ABCA8, ABCA9, ABCB1, ABCC9, ABI3, ABI3BP, ACKR1, ACSS3, ACTA2, ACTC1, ACTG2, ACTN1, ADA2, ADAM19, ADAM23, ADAM33, ADAMTS1, ADAMTS10, ADAMTS16, ADAMTS3, ADAMTS8, ADAMTSL1, ADAMTSL3, ADAP2, ADARB1, ADCY2, ADCY4, ADCY5, ADCY9, ADCYAP1, ADCYAP1R1, ADD1, ADGRB1, ADGRB3, ADGRD1, ADGRF5, ADGRL2, ADGRL4, ADH1B, ADHFE1, ADPRH, AFAP1, AFF3, AGPAT4, AGTR1, AHNAK2, AKAP12, AKAP6, AMOTL1, AMPH, ANGPT1, ANGPTL1, ANGPTL7, ANK2, ANKDD1A, ANKRD35, ANKRD44, ANKRD53, ANKRD6, ANKRD65, ANTXR2, AOC3, AOX1, AP1M1, AP1S2, APBB1, APCDD1L, APLNR, APOD, APOLD1, AR, ARHGAP10, ARHGAP15, ARHGAP20, ARHGAP22, ARHGAP23, ARHGAP24, ARHGAP25, ARHGAP29, ARHGAP30, ARHGEF15, ARHGEF17, ARHGEF25, ARHGEF26, ARHGEF6, ARK2C, ARL10, ARL4D, ARLN, ARMCX1, ARMCX2, ARMCX4, ASB2, ASB5, ASPA, ATF7, ATL1, ATP1A2, ATP1B2, ATP2B4, ATP6V1G2, ATP8B4, ATXN1, AVPR1A, AVPR2, B3GNT9, BACE1, BACH2, BAG2, BARX1, BASP1, BCHE, BCL2, BCL6, BEND5, BEND6, BEST1, BEX4, BHLHE22, BHMT2, BMERB1, BMPER, BMX, BNC2, BOC, BTBD19, BTK, C14orf132, C16orf86, C16orf89, C1QTNF1, C1QTNF2, C1QTNF3, C1QTNF4, C1QTNF7, C1RL, C1orf162, C1orf216, C1orf54, C3, C3AR1, C3orf18, C3orf70, C4A, C4B, C7, C8orf48, C8orf88, CA5B, CACNA1C, CACNA1H, CACNA2D1, CACNA2D3, CACNB2, CADM3, CALCOCO1, CALCRL, CALD1, CAMK1D, CAMK4, CAND2, CAP2, CARTPT, CASP12, CASQ2, CASS4, CAV1, CAVIN2, CAVIN3, CBFA2T3, CBX6, CBX7, CC2D2A, CCDC102A, CCDC136, CCDC3, CCDC50, CCDC69, CCDC8, CCDC89, CCIN, CCL11, CCL14, CCL19, CCL2, CCL21, CCM2L, CCN1, CCN3, CCN5, CCR1, CCR2, CCR4, CD109, CD163, CD1C, CD1D, CD1E, CD300LB, CD302, CD34, CD36, CD37, CD81, CD84, CD93, CD99L2, CDC42EP3, CDH19, CDH5, CDH6, CDK15, CDO1, CDON, CELF2, CEP112, CEP68, CFD, CFH, CFL2, CFP, CGNL1, CH25H, CHN1, CHRDL1, CHRDL2, CHRM2, CHRNA3, CHST15, CHST3, CILP, CITED2, CLDN11, CLDN5, CLEC10A, CLEC14A, CLEC1A, CLEC2B, CLEC3B, CLIC2, CLIC4, CLIP3, CLIP4, CLMP, CLSTN3, CMA1, CMKLR1, CMTM5, CMYA5, CNKSR2, CNN1, CNN3, CNR1, CNRIP1, CNTN1, CNTN2, CNTN4, CNTNAP1, COL14A1, COL15A1, COL21A1, COL4A4, COL6A1, COLEC12, COLQ, COPZ2, CORO2B, COX7A1, CPA3, CPE, CPEB1, CPED1, CPNE2, CPQ, CPT1C, CPXM2, CREBRF, CRIM1, CRLF1, CRTAC1, CRTAP, CRTC3, CRYAB, CRYBB1, CSF1, CSF1R, CSF2RB, CSPG4, CSRP1, CSRP2, CTIF, CTSF, CTSG, CTSO, CXCL12, CXCR4, CYB5R3, CYP1B1, CYP2U1, CYP7B1, CYRIA, CYS1, CYSLTR1, CYTH3, CYTH4, CYTL1, CYYR1, DAAM2, DACT3, DAPK3, DCLK1, DCLK2, DENND2A, DES, DGKI, DHH, DIP2C, DIPK1A, DIPK2B, DISC1, DIXDC1, DLG2, DLG4, DMD, DMGDH, DMPK, DNAAF9, DNAJB4, DNAJB5, DNAJC18, DOCK10, DOCK11, DOCK4, DOK6, DPEP2, DPT, DPYSL2, DPYSL4, DSE, DSEL, DTNA, DTX1, DTX3, DUSP1, DUSP26, DUSP3, DYNC2H1, DYNLT5, DYSF, DZIP1, EBF1, EBF2, EBF3, EBF4, ECRG4, ECSCR, EDA2R, EDIL3, EDNRB, EFHD1, EFS, EHD2, EHD3, EID1, EID3, ELK3, ELMO1, ELOVL4, ELOVL5, EMCN, EML1, EMP3, ENG, ENPP2, EOGT, EPAS1, EPB41L3, EPHA3, EPHA7, EPM2A, ESAM, ESR1, EVI2A, EVI2B, EVL, F13A1, F2RL2, F2RL3, F8, FABP4, FAM107A, FAM110B, FAM110D, FAM124A, FAM124B, FAM13C, FAM162B, FAM167B, FAM171B, FAM20C, FAM228B, FAM229B, FAM43B, FAM78A, FAT3, FAT4, FAXDC2, FBLN7, FBXL22, FBXO32, FCER1A, FCGR2B, FCGR2C, FCHSD2, FCN1, FERMT2, FEZ1, FGD1, FGF1, FGF10, FGF14, FGF2, FGL2, FGR, FHL1, FHL3, FHL5, FHOD3, FIGN, FILIP1, FILIP1L, FLI1, FLNA, FLNC, FLRT2, FLT3LG, FMNL1, FMO1, FMO2, FNBP1, FNDC5, FOXF1, FOXF2, FOXN3, FOXP2, FPR3, FREM1, FRMD4A, FRMD6, FRRS1L, FRZB, FXYD1, FXYD6, FYN, FZD4, FZD7, GAB3, GALNT16, GALNT17, GAP43, GAPT, GAS6, GASK1A, GDF10, GDF6, GFRA1, GFRA2, GGTA1, GHR, GIMAP1, GIMAP4, GIMAP6, GIMAP7, GIMAP8, GIPC3, GJA1, GJA4, GJA5, GJC1, GLI3, GLIPR1, GLIPR2, GLIS1, GLP2R, GLRB, GNAI1, GNAL, GNAO1, GNG11, GNG2, GNG7, GPBAR1, GPIHBP1, GPM6A, GPM6B, GPR135, GPR146, GPR155, GPR161, GPR162, GPR183, GPR20, GPR34, GPR4, GPR88, GPRASP1, GPRASP2, GPX3, GPX7, GREB1, GREM2, GRIA1, GRID1, GRIK5, GSN, GSTM5, GUCY1A2, GYPC, HACD4, HAND2, HAS1, HCFC2, HCLS1, HDGFL3, HDX, HECTD2, HEY2, HGF, HIGD1B, HMCN2, HOOK3, HOXA4, HOXD8, HPGDS, HRC, HRH2, HS3ST3A1, HSD17B6, HSPA12A, HSPA12B, HSPA2, HSPB2, HSPB6, HSPB7, HSPB8, HSPG2, HTR2A, HVCN1, HYAL2, ICAM2, IFFO1, IGF1, IGFBP3, IGFBP4, IGFBP6, IGIP, IHO1, IKZF1, IL10RA, IL16, IL17B, IL33, IL34, IL3RA, IL6ST, ILK, INAFM1, INAFM2, INKA1, INKA2, INMT, INSYN1, IQSEC3, IRAG1, IRF2BPL, ISL1, ITGA1, ITGA5, ITGA7, ITGA8, ITGA9, ITGAM, ITGB2, ITGB3, ITIH3, ITIH5, ITM2A, ITPKB, ITPR1, ITPRIP, JAKMIP2, JAM2, JAML, JAZF1, JCAD, JDP2, JPH2, KANK2, KANK3, KATNAL1, KCNA5, KCNB1, KCND1, KCNIP1, KCNJ8, KCNK2, KCNK3, KCNMA1, KCNMB1, KCNN3, KCNS2, KCNS3, KCNT2, KCTD10, KCTD12, KCTD15, KCTD7, KDR, KERA, KIAA0408, KIAA0825, KIAA1614, KIF3C, KIRREL3, KIT, KL, KLF10, KLF12, KLF17, KLF7, KLF9, KLHDC8B, KLHL29, KLHL38, KLHL4, KLHL5, LAIR1, LAMB1, LAMB2, LAPTM5, LARP6, LCA5, LCN6, LDB2, LDB3, LDLRAD2, LDLRAD4, LDOC1, LEPR, LGALS1, LGI2, LGI4, LHFPL2, LHX6, LILRA1, LILRB1, LIMS2, LINGO3, LIX1L, LMO2, LMO3, LMOD1, LPAR1, LPAR4, LPP, LRCH2, LRFN5, LRP1, LRRC18, LRRC25, LRRC4B, LRRC4C, LRRC70, LRRC8C, LRRK2, LRRN2, LSAMP, LSP1, LTBP3, LTBP4, LURAP1, LY86, LY96, LYL1, LYVE1, MACF1, MAFB, MAGEE1, MAGEL2, MAGI2, MAMDC2, MAMLD1, MAN1C1, MAP1B, MAP3K12, MAP3K20, MAP3K3, MAP6, MAP7D1, MAP7D3, MAP9, MAPK10, MAPK11, MAPRE2, MARCHF2, MCAM, MCC, MCTP1, MDFIC, MDGA1, MEF2A, MEF2C, MEF2D, MEIS1, MEOX1, MEOX2, METTL24, MFAP4, MFNG, MICAL2, MICU3, MID2, MILR1, MITF, MKX, MLNR, MMP23B, MMRN1, MMRN2, MNDA, MOB3A, MPDZ, MPEG1, MPPED2, MRGPRF, MS4A2, MS4A4A, MS4A4E, MS4A6A, MS4A7, MSRB3, MTCL2, MUSK, MXRA7, MYADM, MYCT1, MYH11, MYL9, MYLK, MYO1F, MYO5A, MYOC, MYOCD, MYOM1, MYOZ3, NACAD, NACC2, NAP1L2, NAP1L3, NAP1L5, NATD1, NAV3, NBEA, NCALD, NCAM1, NCAM2, NCKAP1L, NCKAP5L, NCS1, NECAB1, NEGR1, NEURL1B, NEXMIF, NEXN, NFASC, NFATC4, NFIA, NFIC, NFIX, NGF, NGFR, NHLRC4, NHSL2, NIBAN1, NID1, NIPSNAP3B, NKAPL, NKX3-2, NLGN1, NLGN2, NLGN3, NLRP1, NLRP3, NMUR1, NOD1, NOG, NOS3, NOTCH4, NOVA1, NOVA2, NPAS3, NPR1, NPR2, NPR3, NPTX1, NPTXR, NR2F2, NR3C1, NR4A3, NRIP2, NRK, NRROS, NRXN1, NRXN2, NRXN3, NTN1, NTRK1, NTRK3, NUDT10, NUDT11, NXN, NXPE3, NXPH3, OGN, OLFM1, OLFML2A, OMD, OSMR, OSTM1, OTUD7A, P2RX7, P2RY14, P2RY8, PABPC4L, PABPC5, PALD1, PALLD, PALMD, PAPLN, PARD3B, PARVA, PARVG, PBX1, PBX3, PBXIP1, PCBP3, PCDH10, PCDH17, PCDH18, PCDH7, PCDH9, PCDHB10, PCDHB12, PCDHB15, PCDHB4, PCDHB7, PCDHGA2, PCDHGA3, PCDHGA5, PCDHGA9, PCDHGB7, PCDHGC3, PDCD1LG2, PDE1B, PDE1C, PDE2A, PDE3A, PDE4B, PDE5A, PDE7B, PDE8B, PDGFRA, PDGFRL, PDK4, PDLIM4, PDLIM7, PDZD4, PDZRN3, PDZRN4, PEAK1, PEAK3, PEAR1, PECAM1, PEG3, PENK, PER1, PGM5, PGR, PHACTR1, PHF21A, PHLDA3, PHLDB2, PHYHIP, PI16, PIANP, PIEZO2, PIK3IP1, PIK3R5, PIK3R6, PINK1, PIP4K2A, PIP4P2, PIP5K1C, PJA2, PKD1, PKIA, PKIG, PKNOX2, PLA2G4C, PLA2G5, PLAC9, PLCL1, PLD4, PLEKHG2, PLEKHO1, PLIN4, PLN, PLP1, PLPP1, PLPP3, PLPP7, PLPPR2, PLVAP, PLXNA4, PMP2, PNMA8A, PNMA8B, PNRC1, POPDC1, POPDC2, POU6F1, PPFIA2, PPM1F, PPM1K, PPM1M, PPP1R12B, PPP1R12C, PPP1R14A, PPP1R16B, PPP1R18, PPP1R3C, PRAM1, PRCD, PRCP, PRDM8, PREX1, PREX2, PRG4, PRICKLE1, PRICKLE2, PRIMA1, PRKACB, PRKAR2B, PRKCB, PRKCH, PRKG1, PRKN, PRMT2, PRND, PRNP, PRPH2, PRSS23, PRUNE2, PRX, PSD, PTCH2, PTGDR, PTGDS, PTGER1, PTGFR, PTGIR, PTH1R, PTN, PTPN14, PTPN5, PTPRB, PTX3, PURA, PURG, PYGM, PYGO1, RAB12, RAB23, RAB8B, RAB9B, RADIL, RAI2, RAMP2, RAMP3, RARB, RASD2, RASGRF2, RASGRP2, RASGRP4, RASIP1, RASSF2, RASSF8, RBFOX2, RBM24, RBMS1, RBMS3, RBP5, RBP7, RBPMS, RBPMS2, RCAN2, RCSD1, RCVRN, RDX, REEP1, REEP2, REM1, RERG, RFLNB, RFTN2, RGL1, RGMA, RGMB, RGS1, RGS2, RGS5, RGS7BP, RGS9, RHOB, RHOJ, RHOQ, RILPL1, RIN3, RIPOR1, RNASE6, RNF122, RNF150, RNF180, RNF217, RNLS, ROBO1, ROBO4, ROR2, RORA, RORB, RPS6KA2, RRAD, RSPO1, RSPO2, RSPO3, RTL3, RTL5, RTL8B, RTL8C, RTN1, RUNX1T1, RUSC2, S1PR1, S1PR2, SALL2, SAMD11, SAMD14, SAMD4A, SCARA3, SCARF1, SCG2, SCHIP1, SCIMP, SCN2B, SCN4B, SCN7A, SCRG1, SCUBE2, SDC3, SELENOM, SELL, SELP, SEMA3G, SEMA4C, SEMA5B, SEMA6B, SEMA6C, SEPTIN5, SEPTIN6, SERPINE2, SESN3, SETBP1, SFMBT2, SFRP1, SGCA, SGCB, SGCD, SGCE, SGTB, SH2B3, SH2D3C, SH3BGRL, SH3BP5, SHANK1, SHANK3, SHC4, SHE, SHISA3, SHISAL1, SHROOM4, SIGLEC6, SIRPA, SIRPB2, SIX2, SKI, SLA, SLC16A2, SLC22A17, SLC2A4, SLC35F1, SLC45A1, SLC8A1, SLC9A9, SLCO1C1, SLCO2A1, SLIT3, SLITRK5, SMAD9, SMARCD3, SMIM10, SMIM3, SMO, SMPD1, SMTN, SMYD1, SNCA, SNRK, SNRPN, SNURF, SNX18, SNX29, SOBP, SOCS5, SOD3, SORBS1, SORCS1, SORCS2, SOX17, SOX18, SOX5, SPARCL1, SPART, SPEG, SPI1, SPON1, SPRY1, SRGN, SRPX, SSBP2, SSC5D, SSH1, SSPN, ST3GAL3, ST6GAL2, ST8SIA1, ST8SIA4, STAB1, STARD13, STARD8, STARD9, STAT5B, STEAP4, STING1, STMN2, STOM, STON1, STON1-GTF2A1L, STUM, STX11, STX2, SULT1C4, SUSD5, SV2A, SV2B, SVEP1, SVIL, SYNC, SYNE1, SYNE3, SYNM, SYNPO, SYNPO2, SYPL2, SYT15, TACC1, TACR1, TACR2, TAGLN, TAL1, TAMALIN, TASL, TBC1D1, TBC1D19, TBC1D9, TBCEL, TBX2, TBXA2R, TCEAL2, TCEAL3, TCEAL5, TCEAL7, TCF21, TCF7L1, TCP11L1, TDRD10, TDRP, TEAD1, TECTA, TEK, TENM3, TGFB1, TGFB1I1, TGFBR1, TGFBR2, TGFBR3, THBD, THSD1, THSD7A, THSD7B, TIPE3, TLL1, TLN1, TLR4, TLR7, TM6SF1, TMCC2, TMEM100, TMEM121, TMEM130, TMEM132E, TMEM200C, TMEM240, TMEM252, TMEM255A, TMEM255B, TMEM273, TMEM35A, TMEM43, TMEM59L, TMEM71, TMEM88, TMOD1, TMOD2, TMTC1, TNC, TNFSF12, TNFSF8, TNN, TNRC6C, TNS1, TNS2, TNXB, TOR1AIP1, TOX2, TPBGL, TPM1, TPM2, TPO, TPSAB1, TPSB2, TRABD2B, TRAK2, TRAM1L1, TREM2, TRIL, TRIM22, TRIM6, TRO, TRPC1, TRPC4, TRPC6, TRPS1, TSC22D3, TSHZ1, TSHZ2, TSPAN11, TSPAN18, TSPAN2, TSPYL2, TTBK2, TTC28, TTC7B, TTLL11, TTLL7, TTYH2, TUB, TUBB6, TUSC3, TWIST2, TWSG1, TXLNB, TXNIP, TYRP1, UBE2E2, UCHL1, UNC5C, USHBP1, USP51, UTRN, VAMP2, VAMP5, VCAM1, VCL, VENTX, VIP, VIPR2, VPS35L, VWF, WAS, WDR86, WFDC1, WIPF1, WLS, WNT2B, WNT9A, WNT9B, WSCD1, WTIP, YPEL4, ZBTB16, ZBTB20, ZBTB4, ZBTB47, ZCCHC18, ZDHHC15, ZEB1, ZFHX3, ZFHX4, ZFP28, ZFPM2, ZKSCAN7, ZNF135, ZNF154, ZNF25, ZNF333, ZNF354C, ZNF362, ZNF366, ZNF385D, ZNF436, ZNF454, ZNF467, ZNF471, ZNF532, ZNF568, ZNF570, ZNF582, ZNF660, ZNF667, ZNF671, ZNF677, ZNF71, ZNF835, ZNF843, ZNF853, ZSCAN18, ZYX

Column: Table_2.xlsx-TOP0_4-Unnamed_9; Table_2.xlsx-Sheet1-IGFBP3_AND_IGFBP5_AND_IGFBP7
Genes (396): A2M, A4GALT, ACKR3, ACVR1, ACVRL1, ADAMTS12, ADAMTS2, ADAMTS4, ADAMTS5, ADAMTS7, ADGRA2, AEBP1, AFAP1L1, AKT3, ALDH1A3, ANGPTL2, ANOS1, ANTXR1, ANXA6, APBA2, ARHGAP31, ARID5A, ARL4C, ARMC9, ARMH4, ARSB, ARSI, ASPN, ATP10A, ATP8B2, AXL, AZIN2, BCL6B, BGN, BICC1, BMP6, BMP8A, BMPR2, C11orf96, C1R, C1S, C3orf80, C5AR1, CALHM2, CALHM5, CALU, CAVIN1, CCDC184, CCDC71L, CCDC80, CCN2, CCN4, CD200, CD248, CDH11, CDK14, CERCAM, CHRD, CHST1, CHST11, CHST7, CHSY3, CLEC11A, CMTM3, CNPY4, COL10A1, COL12A1, COL16A1, COL18A1, COL1A1, COL1A2, COL3A1, COL4A1, COL4A2, COL5A1, COL5A2, COL6A2, COL6A3, COL8A1, COL8A2, COMP, CORIN, CPXM1, CPZ, CRISPLD1, CRISPLD2, CRMP1, CSDC2, CSGALNACT2, CST2, CTHRC1, CTSK, CYBRD1, CYGB, DAB2, DACT1, DCHS1, DCN, DDR2, DENND5A, DEPP1, DIO2, DKK2, DKK3, DLC1, DOK5, DPYSL3, ECM2, EDNRA, EFEMP1, EFEMP2, EGR2, ELN, EMILIN1, ENOX1, ENTPD1, EPDR1, ERG, ETS1, EVA1B, EVC, EVC2, F2R, FAM180A, FAP, FBLN1, FBLN2, FBLN5, FBN1, FBXL7, FCGR2A, FGD5, FGF7, FGFR1, FIBIN, FKBP7, FLT1, FLT4, FMNL3, FMOD, FN1, FNDC1, FOXC2, FOXS1, FRY, FSTL1, FSTL3, FZD1, FZD8, GABARAPL1, GADD45B, GAL3ST4, GALNT15, GAS1, GAS7, GASK1B, GEM, GFPT2, GGT5, GLI1, GLI2, GLIS2, GLT8D2, GNAI2, GNB4, GPC6, GPNMB, GPR176, GPR68, GPX8, GREM1, GUCY1A1, GUCY1B1, GXYLT2, HEG1, HEYL, HHIPL1, HIC1, HIP1, HLX, HMCN1, HOPX, HSD11B1, HTRA1, HTRA3, ID4, IL1R1, INHBA, ISLR, ISLR2, ISM1, ITGA11, ITGBL1, JAM3, KCND2, KCNE4, KIAA1755, KIRREL1, LAMA2, LAMA4, LAMC1, LATS2, LAYN, LBH, LEF1, LEPROT, LHFPL6, LMCD1, LOX, LOXL1, LOXL3, LRP12, LRRC17, LRRC32, LRRN4CL, LTBP1, LTBP2, LUM, LXN, LZTS1, MAF, MAGEH1, MAP1A, MARVELD1, MEDAG, MEIS3, MEX3B, MFAP2, MFAP5, MFGE8, MGP, MMP14, MMP16, MMP19, MMP2, MN1, MOXD1, MRAS, MRC2, MSC, MSN, MSR1, MXRA5, MXRA8, MYH10, NALCN, NDN, NID2, NNMT, NOTCH3, NOX4, NR2F1, NREP, NRP1, NRP2, NTM, NTNG2, NUAK1, NUMBL, OLFML1, OLFML2B, OLFML3, OLR1, P3H1, P3H3, P4HA3, PALM, PALM2AKAP2, PAM, PAMR1, PCDH12, PCDHGA12, PCDHGB6, PCOLCE, PDE1A, PDGFC, PDGFRB, PDLIM3, PDPN, PEA15, PHLDB1, PKD2, PLAT, PLBD2, PLEKHO2, PLPPR4, PLSCR4, PLXDC1, PLXDC2, PLXNC1, PLXND1, PMP22, PODN, PODNL1, POFUT4, POGLUT2, POSTN, PRDM6, PRELP, PRKD1, PRR16, PRRX1, PTGER3, PTGIS, PTHLH, PTPRM, PXDN, QKI, RAB31, RAB3IL1, RAI14, RARRES2, RASL12, RCBTB2, RCN3, RECK, RFTN1, RGS4, RNF144A, S1PR3, SCARF2, SCN1B, SDC2, SEPTIN4, SERPINE1, SERPINF1, SERPING1, SFRP2, SFRP4, SGIP1, SH3PXD2A, SH3PXD2B, SH3RF3, SHISA4, SLC12A4, SLC24A3, SLC39A13, SLIT2, SMOC2, SNAI2, SNED1, SPARC, SPOCK1, SPON2, SPSB1, SRPX2, ST6GALNAC5, ST6GALNAC6, SULF1, SYDE1, SYNDIG1, SYT11, TAFA5, TCF4, TCN2, TENM4, TGFB2, TGFB3, TGFBI, THBS1, THBS2, THBS3, THBS4, THEMIS2, THY1, TIE1, TIMP1, TIMP2, TIMP3, TMEM119, TMEM140, TMEM200B, TMEM204, TMEM47, TNFSF4, TSHZ3, TSPAN4, TSPAN9, TUBA1A, TWIST1, TXNDC15, VASH1, VASN, VCAN, VEGFC, VGLL3, VIM, VSTM4, WBP1L, WWC3, WWTR1, ZCCHC24, ZEB2, ZNF423, ZNF469, ZNF521

Column: Table_4.xlsx-table-Supplementary_Table_4_Specific_mutation_types_in_genetic_alterations_of_IGFBP1-7_in_STAD_patients; fonc-11-723131.nxml--Unnamed_0
Caption: confirmed the importance of IGFBP1–7 in gastric cancer (specific mutation types are listed in **Supplementary Table 4**)  Specific mutation sites of genetic alterations of IGFBP1–7 in STAD patients  Click here for additional data file
Genes (7): IGFBP1, IGFBP2, IGFBP3, IGFBP4, IGFBP5, IGFBP6, IGFBP7
